Gene lists read by software from the paper's tables and supplementary files (Rummagene). Names were converted to human gene symbols, whatever the organism studied; row order is not kept.

Genes (15): ALDOA TUBB6 ENO1 P4HA1 NDRG1 CDKN3 ADM LDHA VEGFA TPI1 MRPS17 SLC2A1 MIF PGAM1 ACOT7
Column: Table1.xlsx-Table_S2-Table_S2_Fifteen_clinically_relevant_hypoxia-related_metagenes

Paper: PMC11479907
